Paper: PMC4275587
Gene lists read by software from the paper's tables and supplementary files (Rummagene). Names were converted to human gene symbols, whatever the organism studied; row order is not kept.

Column: ncomms6776-s1.pdf-1-Number
Caption: Supplementary InformationSupplementary Figures 1-10 and Supplementary Tables 1-2
Genes (25): ANPEP, CD14, CD19, CD2, CD22, CD24, CD27, CD28, CD33, CD34, CD4, CD5, CD6, CD7, CD8A, CD9, CR2, DPP4, FCER2, FUT4, ITGB1, ITGB2, MME, PECAM1, TNFRSF8

Column: ncomms6776-s1.pdf-2-CD35
Caption: Supplementary InformationSupplementary Figures 1-10 and Supplementary Tables 1-2
Genes (34): B3GAT1, CD36, CD37, CD38, CD40, CD44, CD46, CD47, CD48, CD52, CD53, CD55, CD58, CD59, CD63, CD68, CD69, CD70, CD72, CD74, CEACAM8, ENTPD1, FCGR1A, ICAM1, ICAM3, ITGA2B, ITGAV, ITGB3, NCAM1, NT5E, PTPRC, SELP, SPN, TFRC

Column: ncomms6776-s1.pdf-3-CD78
Caption: Supplementary InformationSupplementary Figures 1-10 and Supplementary Tables 1-2
Genes (36): C5AR1, CD101, CD109, CD80, CD81, CD82, CD83, CD84, CD86, CD93, CD96, CD99, CSF1R, CSF2RA, CSF3R, FAS, FCAR, ICAM2, IFNGR1, ITGAE, ITGB4, KIT, KLRD1, LIFR, LILRA5, LRP1, MPL, NECTIN1, NECTIN2, NECTIN3, PLAUR, SEMA4D, SEMA7A, SLC44A1, THY1, VCAM1

Column: ncomms6776-s1.pdf-4-CD121
Caption: Supplementary InformationSupplementary Figures 1-10 and Supplementary Tables 1-2
Genes (5): IL2RB, IL3RA, IL4R, IL5RA, IL6R
